Paper: PMC6547541 (part 8 of 20)
Source: Rummagene, which extracts columns of genes from supplementary tables. Genes are given as human symbols even where the study used another organism, and not in the table's order.

Column: 13059_2019_1713_MOESM2_ESM.xlsx-Eig_DN-Unnamed_12
Caption: regulatory changes that are invisible to current analytical approaches. Thus, we generated healthy and T**2**  MSigDB enrichments for gene sets with altered centrality. (XLSX 14300 kb)
Genes (405): ITPRID2, DDX11, LNX2, NME2, PSMB10, SEMA4G, TNFRSF10B, KIF1C, MICB, LTF, FA2H, SMAD1, KLF6, PLEK2, TNFRSF10A, GPRC5C, ONECUT1, TRAF7, CPM, PRR15, SEL1L3, NEDD4L, CHRNA7, IDE, NOL6, GSTA1, C4A, HAMP, NDOR1, HUNK, FZD5, ODAM, CFI, CAMK1D, ALDOB, DUSP16, OSBPL3, DOCK5, SLC9A1, ZFP36L1, MUC1, SAMHD1, LGR4, ESRP2, RAF1, ARSD, ARL14, SLC19A1, ZNF444, KLF4, SGSH, UBA7, AKR1C2, PLA2G1B, SLC16A7, BDKRB1, LRRN1, FAM107B, PMEL, HLA-DMA, DPP3, RTN4R, RBM38, ZFHX3, TPBG, SPATA13, RBPJ, ARHGEF10, HOMER3, ENC1, AKR1C3, CES3, ORAI1, DAZAP1, SERPINA3, SLC41A1, PACS1, ZMIZ2, TRIM45, PHYHD1, TCIM, NGEF, DNMBP, EIF2AK3, ATP10B, SECTM1, CADPS2, BAP1, C3, PAQR7, UBD, MTR, TLR3, TCF3, NET1, RASGRP3, EDN1, CCDC69, GYS1, HTR3A, CCNO, PIP5K1B, RRAD, MERTK, GPC1, OTUD7B, EHD4, FMO5, LAMP3, NEDD4, SMAGP, EPN3, DNASE1, OTX1, TTC7A, CDH1, CLCF1, LGALS2, TARBP2, OASL, AKR1B10, TMEM220, SERPINA4, TMEM97, E2F3, SMPDL3B, RPS6KB2, BCL2L12, RIPK3, TET3, PROX1, CREB3L1, BTN2A2, CHRDL2, ERVMER34-1, SMAD6, RHOD, POLE4, SGK1, SPTBN5, UBE2U, FGFRL1, IGSF9, CRY2, MKNK1, JUN, ARHGEF1, HES6, C9orf152, TMC7, MPST, EZH2, TRIM5, HDAC11, GULP1, KCNK15, POLD1, IL27RA, CCNE1, TSKU, KLRF1, ATP11C, OCLN, POLD4, TMEM102, GPRC5A, MYZAP, PIWIL4, NFE2L3, PDP1, SULT1A2, H1-0, PHETA1, RNF144B, RELB, PRDM16, ATF3, AKAP13, TGIF2, SPRY1, PPARD, SKA3, PIERCE1, TBC1D16, CDC6, TMPRSS2, PLBD1, ANPEP, GALNT7, EPHA1, USP54, RNASE1, MET, PBLD, TCIRG1, RASEF, METRNL, NPAS2, MICA, TJP1, FBP1, OGFRL1, CFB, ASL, SMARCD2, MYBBP1A, RIMS3, DLG3, NR5A2, WWC1, TM4SF1, TNNI2, CTDSP1, CCDC24, NUDT8, PLEKHN1, IQGAP2, BAZ1A, GPR160, GARIN4, AMBP, CYP3A5, OTC, APBA2, PTPRH, APOBEC3B, EGFR, SHANK2, LRRK1, CILK1, TC2N, ZBTB16, CCDC68, DECR2, NFKB2, AKR1C1, POU2AF1, SMO, LMO4, SP100, SLC26A9, TRABD, CCN1, NFATC1, SLC22A23, PALM3, TCEA3, CDK9, POLR2H, CHMP4C, TRAF4, MMP14, HHLA2, TST, BCL3, CES2, KANK2, OVOL1, NRG4, GJB1, CA9, RAB27B, PRSS16, RETSAT, HMGA1, RGL4, PIEZO1, GNG2, PLA2G10, IL17RE, MICALL1, DOK7, H6PD, GSTA2, CEBPA, GALM, CEBPD, SNX33, ITPKA, DAG1, YAP1, ANKS6, IQSEC2, TP53I11, ZNF710, SLC25A37, DIAPH1, KCNQ1, ITGA6, TRIM31, BDH2, TMCO4, GPT, SP110, SAV1, REEP6, MSRA, SLC25A15, SLC22A9, OSMR, SH2D3A, HCFC1, ZNF704, VWA2, IL32, SMARCD1, HPD, GDF15, LYN, GPRIN2, ENTPD8, SERPINB1, GSTA3, E2F1, MLEC, MARVELD3, NHSL3, DUSP22, SLC35E1, FHIP1A, C3orf52, ERBB3, STK17A, MAPK6, PYGL, DUSP4, SH2D4A, ANKRD30BL, TK1, BCL2L14, LRG1, MGAT5, NOSTRIN, VTN, LYPD6B, WDR77, FOXC1, GALNT6, UGT1A6, F2RL1, YDJC, RBPMS2, CYBA, IL1R2, RAB11FIP4, EPHB4, CHAF1A, IL15RA, CXCL2, PSTPIP2, SIPA1, LSR, TPD52L1, TRPM4, RHOU, CD24, MCCC1, TP53I3, EIF4G1, CBX4, ALPK1, ARHGEF19, MACC1, ARRB2, CTSE, EPOP, MYO1C, PPM1J, FDXR, CC2D1A, CA12, CDC42EP5, EXOSC5, GFUS, PRKCSH, SRPK1, ATP11B, AVPI1, LARGE1, FRMD8, CTNND1, IRF5, GATC, FOSL2, BBC3, CNN2, FBXO25, CBLC, MGLL, NINJ1, TANC1, ITGB6, ATP8B1, PTPN14, PPRC1, CAMKK2, MOCOS, C4BPB, MPV17L, ATP11A, TPST2, ZNF598, ZYX, PGGHG, ZBTB7B

Column: 13059_2019_1713_MOESM2_ESM.xlsx-Eig_DN-Unnamed_13
Caption: regulatory changes that are invisible to current analytical approaches. Thus, we generated healthy and T**2**  MSigDB enrichments for gene sets with altered centrality. (XLSX 14300 kb)
Genes (401): E2F3, SLC22A9, C3, CC2D1A, MCCC1, MYO1C, OSBPL3, DAZAP1, DPP3, HES6, DDX43, ITPRID2, FGFRL1, APBA2, GULP1, SPTBN5, ZFP36L1, HAMP, NOSTRIN, CDH1, OVOL1, SLC22A23, TMEM102, ATP11B, POLD4, LYPD6B, ZMIZ2, FOXC1, ITPKA, PAQR7, PDP1, PRKCSH, KLRF1, GPT, GALNT7, SMPDL3B, SLC35E1, MGAT5, HCFC1, NUDT8, OCLN, CCDC68, NEDD4, STK17A, DNASE1, CBX4, PROX1, C9orf152, HPD, PACS1, SGSH, TPD52L1, AKR1C2, PLBD1, OASL, RASEF, DLG3, RNF144B, MERTK, BAZ1A, TMEM220, GJB1, IQGAP2, MICALL1, FOSL2, ESRP2, DECR2, NR5A2, MPV17L, ARSD, MTR, NINJ1, ZNF704, SEMA4G, METRNL, RELB, RAB11FIP4, PYGL, RHOU, SGK1, NDOR1, POLE4, PALM3, SLC26A9, HHLA2, TRABD, ERBB3, ZNF444, CA12, KANK2, TSKU, KCNK15, FBP1, FBXO25, OGFRL1, TRAF7, CADPS2, ARHGEF19, SLC25A15, PIWIL4, MACC1, ASL, MSRA, TRIM5, GSTA2, MICA, SLC19A1, UBA7, ALDOB, CTSE, PLA2G10, TMEM97, MMP14, C4BPB, EPHB4, CHRDL2, CES2, IQSEC2, CHRNA7, TGIF2, NFKB2, NFATC1, PLEK2, VTN, ARRB2, LNX2, YDJC, ATP11C, TLR3, DDX11, ORAI1, ZBTB7B, IL27RA, GNG2, AMBP, RAB27B, FA2H, CEBPA, LMO4, ONECUT1, REEP6, CHMP4C, BDKRB1, TET3, LAMP3, HTR3A, WDR77, TJP1, EGFR, TC2N, SP110, H1-0, ITGB6, MPST, RIMS3, LRRN1, SMAD1, TCF3, PBLD, POLD1, BCL3, CES3, HLA-DMA, ZFHX3, TNNI2, PRDM16, GPR160, PLA2G1B, RTN4R, ARL14, HDAC11, SLC41A1, MICB, GPC1, MARVELD3, UBE2U, ATP11A, PIEZO1, IGSF9, DUSP22, ITGA6, GYS1, SP100, NRG4, CTNND1, ZYX, CA9, TMCO4, ZBTB16, TRPM4, PTPN14, AVPI1, RETSAT, RBPMS2, BCL2L14, TCIRG1, NGEF, VWA2, RAF1, SMARCD2, SAMHD1, TANC1, RIPK3, RBPJ, HUNK, ZNF598, PIP5K1B, BICDL2, CLCF1, TRIM45, TCEA3, SERPINA4, PRSS16, GALM, CFB, IL17RE, OTC, TNFRSF10A, TNFRSF10B, LARGE1, POLR2H, MLEC, RGL4, LYN, DOCK5, GPRIN2, RBM38, PTPRH, SIPA1, SNX33, GSTA1, NET1, ARHGEF10, PMEL, CDC42EP5, H6PD, SMAGP, CHAF1A, TTC7A, SRPK1, PLEKHN1, FAM107B, CTDSP1, GALNT6, UBD, EHD4, KLF4, PSMB10, CDK9, IDE, PPARD, TCIM, DUSP4, TK1, GFUS, NFE2L3, DNMBP, IRF5, ZNF710, FZD5, PHETA1, LSR, NPAS2, TPBG, ODAM, GARIN4, TST, GDF15, WWC1, APOBEC3B, FMO5, BBC3, SLC16A7, EPN3, IL1R2, GPRC5A, SKA3, SMO, SECTM1, YAP1, CDC6, RNASE1, MKNK1, DAG1, EIF2AK3, CEBPD, MOCOS, NOL6, SULT1A2, SH2D4A, E2F1, CCDC69, PPRC1, BAP1, TMPRSS2, ATP10B, AKR1C1, C3orf52, ATP8B1, RRAD, SMARCD1, BDH2, ZNF215, ARHGEF1, ANKS6, EPHA1, USP54, AKR1C3, KCNQ1, TPST2, LRRK1, JUN, NEDD4L, GATC, CREB3L1, BCL2L15, PPM1J, UGT1A6, CBLC, DIAPH1, EIF4G1, OSMR, ERVMER34-1, SMAD6, MYBBP1A, OTUD7B, DOK7, C4A, CAMK1D, IL15RA, CCN1, GPRC5C, ATF3, CD24, MYZAP, CCNE1, FHIP1A, PSTPIP2, NME2, RPS6KB2, EZH2, EXOSC5, SERPINA3, SEL1L3, CPM, SPATA13, LGR4, KLF6, DUSP16, CNN2, ENTPD8, HMGA1, RASGRP3, SH2D3A, PHYHD1, CFI, TP53I11, CCNO, TRIM31, RHOD, MAPK6, LGALS2, TRAF4, CYBA, SHANK2, MET, LRG1, TBC1D16, TM4SF1, FRMD8, OTX1, SAV1, HOMER3, MGLL, CILK1, CXCL2, SPRY1, ENC1, BTN2A2, TMC7, CYP3A5, ANPEP, TP53I3, SLC9A1, KIF1C, SLC25A37, EDN1, F2RL1, NHSL3, BCL2L12, LTF, CRY2, MUC1, CAMKK2, PRR15, FDXR, GSTA3, POU2AF1, IL32, TARBP2, SERPINB1

Column: 13059_2019_1713_MOESM2_ESM.xlsx-Eig_DN-Unnamed_14
Caption: regulatory changes that are invisible to current analytical approaches. Thus, we generated healthy and T**2**  MSigDB enrichments for gene sets with altered centrality. (XLSX 14300 kb)
Genes (387): MICALL1, RIPK3, PLEK2, DUSP22, SLC22A23, NEDD4L, ZYX, H1-0, OASL, CREB3L1, BCL2L12, KLF4, SLC16A7, NPAS2, RASGRP3, RTN4R, CILK1, SERPINA4, SEMA4G, RNF144B, PDP1, AKR1C2, ORAI1, GSTA3, MGLL, PRSS16, USP54, POLD1, GNG2, DUSP4, MLEC, KIF1C, NOL6, TRIM45, TNFRSF10A, SHANK2, CD24, LYPD6B, UBD, PTPRH, TLR3, CHRDL2, CFB, PSTPIP2, MSRA, BDKRB1, CAMKK2, RPS6KB2, FOSL2, MET, TPD52L1, TMEM97, NME2, UBA7, OCLN, ATP8B1, ALPK1, GFUS, GJB1, EXOSC5, MMP14, SULT1A2, IQSEC2, AMBP, MICA, BCL3, MOCOS, DOCK5, SERPINA3, TMC7, FBXO25, ERBB3, PACS1, FBP1, DAG1, PHYHD1, EIF4G1, MAPK6, OVOL1, FHIP1A, TET3, CCDC68, ATP11C, NET1, CTSE, RNASE1, GSTA1, LGR4, IGSF9, PLEKHN1, DNASE1, PPARD, HOMER3, PLA2G1B, PALM3, TPBG, METRNL, POLR2H, CA9, PMEL, SGK1, LSR, CBLC, ATP10B, EGFR, ITGA6, SH2D4A, RIMS3, HAMP, AKR1C3, PIP5K1B, GATC, RAB11FIP4, BBC3, MYBBP1A, C3orf52, ZBTB7B, LMO4, IL17RE, TRAF4, SLC9A1, RBM38, LTF, FMO5, VTN, HUNK, C4BPB, SLC25A37, GPRC5A, ZNF215, ITPKA, GULP1, TRABD, RGL4, YDJC, GPRC5C, DAZAP1, PIEZO1, SMARCD2, PROX1, IDE, SMO, SRPK1, CXCL2, SERPINB1, RAF1, POU2AF1, E2F3, DPP3, MARVELD3, LGALS2, TPST2, TRIM31, ESRP2, TARBP2, SIPA1, CLCF1, CRY2, EHD4, CTDSP1, GARIN4, TC2N, IQGAP2, ZMIZ2, TANC1, NFKB2, TMCO4, SGSH, RHOU, PLA2G10, MGAT5, LRG1, DLG3, TMPRSS2, RASEF, TSKU, CDH1, ALDOB, PIWIL4, CHMP4C, SMAGP, PPRC1, RBPJ, SLC41A1, GALNT6, SEL1L3, OSMR, HPD, MPST, ENTPD8, CDC42EP5, NDOR1, TBC1D16, CTNND1, ZFHX3, BCL2L14, AVPI1, ARHGEF19, HCFC1, FAM107B, GPC1, H6PD, MERTK, WDR77, OSBPL3, ZBTB16, UBE2U, POLD4, PAQR7, NFE2L3, HMGA1, PTPN14, IL15RA, ZFP36L1, ATP11B, KANK2, FA2H, ZNF444, SLC22A9, OTX1, MACC1, FDXR, ZNF598, GPT, TGIF2, ZNF710, LAMP3, TM4SF1, EZH2, HLA-DMA, BTN2A2, RAB27B, CAMK1D, MICB, RRAD, PPM1J, GSTA2, TNNI2, DIAPH1, NGEF, SLC25A15, EIF2AK3, NFATC1, ENC1, ATP11A, C4A, SKA3, CCN1, IL32, FZD5, TNFRSF10B, PYGL, GPR160, TJP1, CPM, LRRN1, SNX33, HES6, TST, CCNE1, TRPM4, GDF15, ARRB2, TCIRG1, ASL, TRAF7, STK17A, HDAC11, OTC, TP53I3, MUC1, GALM, VWA2, DNMBP, SMPDL3B, SP100, E2F1, TCEA3, DECR2, TP53I11, TCIM, SPATA13, GALNT7, ZNF311, SLC26A9, F2RL1, SP110, EPHB4, LYN, EPHA1, CNN2, ZNF704, IL27RA, PHETA1, RHOD, PRDM16, PRKCSH, DDX43, PBLD, GPRIN2, CHAF1A, CDK9, JUN, NR5A2, MKNK1, SLC19A1, DUSP16, ANPEP, C3, CCNO, SPTBN5, MTR, PSMB10, ONECUT1, NHSL3, RELB, OGFRL1, CEBPA, FGFRL1, ODAM, C9orf152, MYO1C, DOK7, ERVMER34-1, YAP1, TRIM5, PLBD1, ITGB6, BDH2, NINJ1, TK1, CHRNA7, CEBPD, SH2D3A, OTUD7B, CDC6, CES2, FOXC1, LRRK1, ARHGEF10, TMEM102, SPRY1, SMAD6, KCNQ1, TMEM220, SECTM1, PRR15, EPN3, UGT1A6, SAV1, NEDD4, IRF5, HTR3A, CFI, SMARCD1, IL1R2, LARGE1, SAMHD1, DDX11, KCNK15, CADPS2, NOSTRIN, MCCC1, CYBA, SMAD1, RETSAT, LNX2, REEP6, NRG4, WWC1, KLRF1, EDN1, CC2D1A, SLC35E1, MPV17L, POLE4, BCL2L15, RBPMS2, CCDC69, TTC7A, CA12, FRMD8, ITPRID2, KLF6, ATF3, TCF3, GYS1

Column: 13059_2019_1713_MOESM2_ESM.xlsx-Eig_DN-Unnamed_15
Caption: regulatory changes that are invisible to current analytical approaches. Thus, we generated healthy and T**2**  MSigDB enrichments for gene sets with altered centrality. (XLSX 14300 kb)
Genes (380): H6PD, PHYHD1, ANPEP, LYN, PACS1, FBP1, ZYX, ATF3, MLEC, PPM1J, JUN, CD24, SMPDL3B, MYO1C, RHOU, ATP11A, ZNF704, EIF2AK3, TARBP2, CHRNA7, DOK7, ODAM, CFI, PTPN14, NEDD4L, TC2N, TMCO4, NET1, MGLL, EHD4, CADPS2, ONECUT1, RASEF, SLC35E1, CHAF1A, LARGE1, GSTA3, ITGB6, ARRB2, SPATA13, SERPINB1, OCLN, GYS1, CA9, SLC41A1, TMEM97, CTSE, TMC7, NEDD4, IL1R2, GSTA1, KLRF1, SH2D3A, OSMR, RAB27B, OTC, FOXC1, PMEL, RHOD, TMEM220, RBM38, DNMBP, EZH2, SGSH, SMARCD2, RRAD, TJP1, BCL2L14, IL27RA, FMO5, PTPRH, MICA, SLC22A9, WWC1, AKR1C3, CTDSP1, ZNF710, C4BPB, GPRC5C, KANK2, NOSTRIN, DLG3, C3, LYPD6B, SP110, DAZAP1, NR5A2, MICB, PBLD, ATP11C, OGFRL1, CFB, SERPINA3, ITGA6, TSKU, ALDOB, RNF144B, OSBPL3, SLC22A23, TMEM102, CCNE1, E2F3, PIWIL4, IDE, ARHGEF10, GFUS, GPRC5A, HPD, TMPRSS2, LTF, RAF1, ZMIZ2, SEMA4G, KLF4, CYBA, LGALS2, NHSL3, GPR160, CBLC, HHLA2, ENC1, SEL1L3, HTR3A, BDKRB1, IQGAP2, DPP3, HAMP, SNX33, MET, GALNT7, MOCOS, PLA2G10, METRNL, GPT, SLC19A1, TM4SF1, CBX4, CAMKK2, CXCL2, SAV1, CEBPD, HOMER3, PSTPIP2, ITPRID2, SLC9A1, LMO4, DUSP22, TNFRSF10A, HUNK, PROX1, TK1, ZBTB7B, F2RL1, CYP3A5, PALM3, SPTBN5, FZD5, MAPK6, BTN2A2, PIERCE1, GSTA2, EXOSC5, PRDM16, PRR15, NFATC1, SMAGP, LNX2, CAMK1D, USP54, UBA7, SP100, CCN1, VTN, CREB3L1, MPV17L, TRIM31, CNN2, LAMP3, PAQR7, MTR, OVOL1, RBPMS2, ZFP36L1, TNNI2, MPST, SLC25A15, MACC1, TBC1D16, PIEZO1, SRPK1, UBE2U, ORAI1, NDOR1, MICALL1, CES3, PLA2G1B, FBXO25, CLCF1, CES2, PSMB10, AVPI1, RPS6KB2, SULT1A2, NRG4, SKA3, OTUD7B, FA2H, BBC3, TLR3, PHETA1, MKNK1, TTC7A, HMGA1, EPHA1, RNASE1, POLE4, SIPA1, SECTM1, IQSEC2, GNG2, CDC6, SLC25A37, NINJ1, SPRY1, TNFRSF10B, TPBG, KCNK15, RBPJ, DDX43, TPST2, ZNF598, MYBBP1A, RASGRP3, HLA-DMA, DAG1, H1-0, EDN1, HES6, TRAF7, SMAD6, GULP1, ZNF215, KIF1C, IL15RA, DUSP4, PLBD1, SAMHD1, IRF5, TST, SERPINA4, MARVELD3, LSR, UBD, NME2, ERBB3, ESRP2, RELB, POLR2H, CHRDL2, CPM, SMARCD1, EPN3, SLC26A9, LRRK1, FAM107B, CHMP4C, ARSD, GDF15, AMBP, TP53I11, ITPKA, PPARD, TRPM4, DIAPH1, SGK1, FRMD8, CDC42EP5, ARHGEF19, CTNND1, NPAS2, VWA2, TCIM, EPHB4, MCCC1, DUSP16, YDJC, ZFHX3, PPRC1, EGFR, GPRIN2, DOCK5, MYZAP, DDX11, TRAF4, POU2AF1, ERVMER34-1, YAP1, ATP8B1, DNASE1, GALM, CCNO, KLF6, GPC1, CA12, BDH2, RETSAT, IGSF9, MMP14, WDR77, MUC1, CRY2, C4A, CILK1, E2F1, CCDC68, ZNF444, POLD1, NFE2L3, PYGL, REEP6, TRABD, IL32, PIP5K1B, PDP1, FOSL2, SH2D4A, NGEF, LRG1, PRSS16, OASL, CDK9, TRIM5, TPD52L1, ATP11B, RIMS3, SHANK2, TGIF2, SMAD1, STK17A, TET3, C9orf152, GATC, BAP1, PLEK2, HCFC1, RAB11FIP4, PLEKHN1, MERTK, KCNQ1, MGAT5, CDH1, ZBTB16, IL17RE, CEBPA, SLC16A7, LRRN1, ASL, UGT1A6, MSRA, C3orf52, PRKCSH, RTN4R, LGR4, OTX1, TCEA3, TCF3, NFKB2, SMO, GALNT6, GJB1, FDXR, RIPK3, TCIRG1, FGFRL1, TP53I3, POLD4, TANC1, NOL6, TRIM45, DECR2

Column: 13059_2019_1713_MOESM2_ESM.xlsx-Eig_DN-Unnamed_16
Caption: regulatory changes that are invisible to current analytical approaches. Thus, we generated healthy and T**2**  MSigDB enrichments for gene sets with altered centrality. (XLSX 14300 kb)
Genes (365): MET, HCFC1, SLC25A37, E2F3, NFKB2, CLCF1, SIPA1, TRPM4, ITGA6, CDH1, BDH2, RBM38, CEBPD, SMARCD1, HUNK, RIMS3, EDN1, ORAI1, CHMP4C, SP110, SMAD1, RASGRP3, SLC35E1, LRG1, GSTA3, MTR, BCL2L15, HDAC11, GPRC5C, TRIM5, TK1, CES3, MYO1C, SNX33, ITPRID2, DAZAP1, CADPS2, HES6, ESRP2, ZNF311, MPV17L, GSTA1, KCNQ1, TST, ODAM, CTDSP1, GPRC5A, BICDL2, FOXC1, PLEK2, CAMKK2, EPHB4, GALNT7, TCF3, STK17A, REEP6, SMO, CRY2, IQGAP2, PYGL, KLF4, VTN, HAMP, CCN1, DNMBP, EHD4, CD24, ZNF710, PSMB10, SLC26A9, METRNL, PRDM16, FRMD8, F2RL1, MAPK6, PDP1, VWA2, SLC22A9, SPATA13, EPN3, GPT, GSTA2, MLEC, TCEA3, TSKU, C4A, RETSAT, TNFRSF10B, PRKCSH, BBC3, ITGB6, TBC1D16, EGFR, DUSP22, GDF15, PLA2G1B, CYP3A5, CDC42EP5, PTPRH, ZBTB7B, PPRC1, YAP1, GALNT6, ATP11C, PPM1J, RNF144B, PROX1, KCNK15, HPD, NRG4, LAMP3, EXOSC5, RHOD, SEMA4G, TMEM97, GJB1, FGFRL1, PIP5K1B, CCNO, ERBB3, EIF2AK3, NFATC1, NME2, HTR3A, RHOU, CCNE1, POU2AF1, TET3, TRAF7, TPBG, MKNK1, NDOR1, EZH2, E2F1, SRPK1, TJP1, ZBTB16, GALM, LRRN1, POLR2H, FOSL2, DPP3, MSRA, PSTPIP2, OSMR, DOCK5, IL27RA, CREB3L1, CCDC69, LRRK1, OSBPL3, TNNI2, HHLA2, PTPN14, SEL1L3, RELB, NEDD4, RNASE1, KLF6, ATP10B, CFB, GFUS, TRABD, MCCC1, NHSL3, PLBD1, RGL4, MYZAP, CEBPA, LGALS2, SERPINB1, TMEM102, KANK2, PRSS16, SKA3, SLC41A1, IL32, GPC1, SPRY1, UBE2U, SERPINA4, LYN, PPARD, FZD5, RAB27B, SH2D3A, SERPINA3, SP100, IL1R2, NFE2L3, OTC, SLC22A23, RIPK3, TNFRSF10A, CA9, SMPDL3B, ASL, TRAF4, LGR4, UBD, DUSP16, MGAT5, SLC19A1, C3, LARGE1, TMEM220, GYS1, POLD4, SAV1, MMP14, TARBP2, NPAS2, OGFRL1, KIF1C, NEDD4L, PAQR7, RTN4R, PRR15, EPHA1, USP54, CA12, SH2D4A, TTC7A, TCIM, PMEL, MGLL, FBP1, DLG3, ZNF444, PHYHD1, BCL3, IGSF9, DAG1, TMC7, SGK1, RBPMS2, RRAD, TPD52L1, CNN2, HMGA1, CHRNA7, SAMHD1, FAM107B, OTX1, TMPRSS2, SLC25A15, UBA7, GARIN4, RPS6KB2, WDR77, GULP1, LMO4, CDC6, MARVELD3, LSR, ATP11B, POLE4, PIEZO1, UGT1A6, TC2N, NINJ1, NGEF, YDJC, IL15RA, PBLD, ZNF598, MICALL1, RAF1, ZFHX3, MERTK, SMARCD2, SECTM1, DUSP4, TP53I3, EIF4G1, TLR3, SMAGP, IRF5, ARRB2, CCDC24, DNASE1, OVOL1, RBPJ, SGSH, NOSTRIN, SULT1A2, ITPKA, PLA2G10, CTNND1, TMCO4, MACC1, IL17RE, CYBA, GNG2, TM4SF1, HOMER3, IQSEC2, CC2D1A, PIWIL4, RAB11FIP4, SLC16A7, ALDOB, ZNF704, TRIM31, LTF, NR5A2, CILK1, H1-0, FMO5, GATC, H6PD, FDXR, CXCL2, ZYX, MPST, NOL6, OTUD7B, ZMIZ2, MICA, CFI, DIAPH1, OCLN, TGIF2, SMAD6, FA2H, MUC1, TANC1, IDE, DECR2, TP53I11, MYBBP1A, CTSE, ATF3, JUN, PLEKHN1, NET1, ZFP36L1, LYPD6B, DDX43, MOCOS, TPST2, PACS1, SHANK2, CDK9, BCL2L14, ONECUT1, TCIRG1, MICB, ATP8B1, CES2, LNX2, OASL, GPRIN2, ZNF215, C4BPB, HLA-DMA, WWC1, TRIM45, SLC9A1, DDX11, DOK7, FBXO25, C9orf152, POLD1, ANPEP

Column: 13059_2019_1713_MOESM2_ESM.xlsx-Eig_DN-Unnamed_17
Caption: regulatory changes that are invisible to current analytical approaches. Thus, we generated healthy and T**2**  MSigDB enrichments for gene sets with altered centrality. (XLSX 14300 kb)
Genes (345): DAZAP1, CLCF1, CBLC, IL1R2, EGFR, TM4SF1, PROX1, TET3, MICB, LRRN1, YDJC, MYBBP1A, TRAF7, EIF2AK3, RRAD, SMAGP, CDK9, OSBPL3, HCFC1, CXCL2, MLEC, F2RL1, RNF144B, EXOSC5, MPST, TMEM102, SLC26A9, RHOD, CTDSP1, BAP1, MET, HDAC11, CHAF1A, HLA-DMA, ASL, GJB1, RPS6KB2, PPRC1, IQSEC2, SPTBN5, ATP11A, ITGB6, CDC42EP5, OVOL1, TRIM45, FOSL2, SLC9A1, NOL6, GALNT7, SLC25A15, PRSS16, SERPINA3, PLEKHN1, TRIM31, NME2, PHETA1, DIAPH1, SMO, ZNF215, CDH1, CES3, NR5A2, PAQR7, FOXC1, CCN1, TPBG, ZYX, CHRNA7, TST, TMPRSS2, NGEF, MUC1, GPC1, TSKU, ORAI1, CREB3L1, ARRB2, GPRIN2, OGFRL1, TMC7, TMEM220, EZH2, CC2D1A, LSR, BDH2, SLC22A23, MICALL1, WDR77, GULP1, EDN1, PBLD, DECR2, GDF15, SP100, METRNL, OASL, MICA, TRAF4, GSTA2, ONECUT1, HOMER3, ZMIZ2, RNASE1, PDP1, IL27RA, ZNF710, SEMA4G, DUSP4, CHMP4C, SHANK2, CPM, LAMP3, RHOU, PIWIL4, TCIRG1, OTC, POLD4, TRPM4, PIP5K1B, SERPINA4, SRPK1, SMPDL3B, TNFRSF10B, NFATC1, NEDD4, ATF3, TBC1D16, ATP8B1, TTC7A, UGT1A6, RAF1, HMGA1, NRG4, TMCO4, CCNO, SMAD6, RBPMS2, TCEA3, ZFP36L1, CCDC69, PLEK2, UBA7, RBPJ, VWA2, FDXR, PHYHD1, RASEF, KLF6, MKNK1, SLC16A7, SECTM1, CDC6, SEL1L3, RTN4R, H1-0, FZD5, SLC22A9, PTPRH, MTR, PSTPIP2, TPD52L1, PRDM16, FAM107B, RETSAT, MMP14, ENTPD8, HAMP, MYO1C, FGFRL1, GPT, E2F3, GSTA3, CEBPD, ZFHX3, PPARD, CAMK1D, POLR2H, MARVELD3, KCNK15, DDX11, NINJ1, DPP3, C3orf52, SLC41A1, DLG3, RAB27B, SMARCD2, MAPK6, MPV17L, AMBP, LYN, HTR3A, CRY2, GNG2, RELB, SGK1, WWC1, OSMR, CCDC68, TK1, GYS1, IL32, PRR15, ITPRID2, SPRY1, EPHA1, LGR4, USP54, LARGE1, MERTK, SNX33, HES6, SLC25A37, RAB11FIP4, DOCK5, FBXO25, CTSE, ZNF444, ITGA6, CA12, RIPK3, MOCOS, C4BPB, NEDD4L, SKA3, STK17A, E2F1, SERPINB1, GALNT6, H6PD, IL17RE, CD24, BDKRB1, C4A, DNMBP, SLC35E1, RASGRP3, EPHB4, FA2H, POU2AF1, UBD, UBE2U, SAV1, PRKCSH, LYPD6B, PSMB10, TP53I11, SMAD1, CES2, RBM38, HPD, TLR3, IDE, PYGL, PMEL, PTPN14, MGLL, GPR160, DUSP16, NHSL3, IGSF9, OCLN, LMO4, BAZ1A, TJP1, GFUS, TC2N, NDOR1, SGSH, TNFRSF10A, PPM1J, TRIM5, EPN3, LGALS2, CILK1, PIEZO1, DUSP22, ZNF704, CFI, CA9, TNNI2, ZBTB7B, CTNND1, KIF1C, ESRP2, CFB, TPST2, RGL4, IL15RA, FBP1, SMARCD1, MGAT5, NFE2L3, JUN, PLBD1, ZBTB16, PACS1, SAMHD1, NFKB2, NPAS2, OTX1, MSRA, SP110, SLC19A1, ZNF598, IQGAP2, KLF4, EIF4G1, ERBB3, NET1, GPRC5A, POLD1, LRG1, TRABD, CEBPA, KCNQ1, OTUD7B, CCNE1, VTN, SH2D4A, TCF3, TP53I3, BBC3, SIPA1, DAG1, TMEM97, CYBA, SPATA13, KANK2, ODAM, PLA2G1B, LTF, PLA2G10, EHD4, C3, TARBP2, IRF5, TGIF2, YAP1, RIMS3, TANC1, ITPKA, LNX2, ENC1, LRRK1

Column: 13059_2019_1713_MOESM2_ESM.xlsx-Eig_DN-Unnamed_18
Caption: regulatory changes that are invisible to current analytical approaches. Thus, we generated healthy and T**2**  MSigDB enrichments for gene sets with altered centrality. (XLSX 14300 kb)
Genes (337): IL1R2, E2F1, SMARCD1, SLC16A7, SGK1, MMP14, MOCOS, SKA3, IDE, LYN, IL15RA, RNASE1, DPP3, OVOL1, RASGRP3, ERBB3, MSRA, NPAS2, TNFRSF10A, LYPD6B, CFB, NEDD4L, OSMR, NR5A2, IGSF9, TNFRSF10B, HLA-DMA, NFE2L3, OGFRL1, TGIF2, GSTA3, AVPI1, PPRC1, TK1, TCEA3, SPRY1, PRSS16, MICALL1, MPST, FGFRL1, RTN4R, POU2AF1, SNX33, C4A, GALNT6, FHIP1A, TMCO4, RELB, RHOD, IL32, CREB3L1, MICA, E2F3, ZMIZ2, RPS6KB2, HDAC11, TP53I11, OASL, KCNK15, TCF3, ESRP2, KLF4, NFKB2, EHD4, POLD4, HMGA1, TRIM5, OTUD7B, PALM3, CCNE1, MGLL, RAB11FIP4, MICB, RASEF, MCCC1, RBPJ, ZNF311, GJB1, JUN, PRDM16, WWC1, CNN2, CTSE, MET, CCDC68, ZNF444, LMO4, TRIM31, MGAT5, EGFR, PLEKHN1, PLA2G10, YDJC, CAMK1D, TRAF4, CBX4, ITPRID2, PAQR7, HTR3A, CDC42EP5, MTR, REEP6, OTC, PBLD, CDC6, IL17RE, PIEZO1, LRRK1, CTNND1, BDKRB1, TNNI2, SERPINA4, SULT1A2, CEBPA, GDF15, TP53I3, SEL1L3, SLC35E1, METRNL, NOSTRIN, DIAPH1, TMPRSS2, RIMS3, FOSL2, PTPRH, PHYHD1, SAV1, CES3, RNF144B, EZH2, POLD1, NEDD4, NHSL3, TSKU, ZNF704, PIWIL4, EIF4G1, HHLA2, HPD, GSTA1, PPM1J, ENC1, RBM38, GPRC5A, PYGL, TMEM220, TJP1, DOCK5, OSBPL3, NINJ1, NRG4, GPT, ATF3, NDOR1, GSTA2, OCLN, LGALS2, PTPN14, LAMP3, PIERCE1, ASL, PLEK2, RETSAT, FA2H, C4BPB, KCNQ1, EIF2AK3, RRAD, ZNF598, MKNK1, UBA7, PACS1, BDH2, GULP1, CADPS2, ITPKA, ZBTB16, PSTPIP2, HOMER3, SLC41A1, LRRN1, TPST2, EPHA1, ITGA6, TCIRG1, FAM107B, MLEC, PIP5K1B, EDN1, NFATC1, EXOSC5, ZBTB7B, MAPK6, KIF1C, HES6, SECTM1, LARGE1, DNASE1, ODAM, SMO, GNG2, CTDSP1, NET1, TMEM97, IRF5, DDX11, MYO1C, TMC7, H6PD, SMARCD2, LTF, CA9, TTC7A, DLG3, NGEF, TANC1, UBE2U, TRAF7, PLBD1, ZNF710, PSMB10, PRKCSH, CXCL2, SPATA13, RHOU, WDR77, USP54, SMAD6, DUSP4, EPHB4, HAMP, ITGB6, IL27RA, SERPINB1, C3, TRPM4, SP110, VTN, SAMHD1, DNMBP, GPC1, STK17A, TARBP2, GYS1, KANK2, MERTK, YAP1, FZD5, CYBA, LRG1, TLR3, PROX1, RAF1, DOK7, SMAD1, GPR160, DECR2, SLC26A9, CD24, SP100, PMEL, ZYX, ZFP36L1, DAG1, CRY2, VWA2, LGR4, LSR, TM4SF1, CAMKK2, CHMP4C, GALNT7, FDXR, CHRDL2, ONECUT1, CCDC69, RAB27B, LNX2, NME2, CDK9, FBP1, TCIM, SMPDL3B, UBD, SPTBN5, TPBG, ZNF215, RBPMS2, F2RL1, DUSP16, SEMA4G, TPD52L1, SLC22A9, SERPINA3, SLC25A15, SLC22A23, PLA2G1B, CCN1, GPRC5C, KLF6, BCL2L12, CILK1, TC2N, SLC25A37, HCFC1, CDH1, ZFHX3, POLE4, TRABD, TST, TBC1D16, MUC1, CYP3A5, EPN3, FOXC1, SRPK1, IQGAP2, MYBBP1A, SLC19A1, SHANK2, ORAI1, SMAGP, SIPA1, PDP1, CLCF1, MPV17L, POLR2H, TET3, GFUS, PPARD, UGT1A6, RIPK3, SGSH, CFI, CBLC, TRIM45, SLC9A1

Column: 13059_2019_1713_MOESM2_ESM.xlsx-Eig_DN-Unnamed_19
Caption: regulatory changes that are invisible to current analytical approaches. Thus, we generated healthy and T**2**  MSigDB enrichments for gene sets with altered centrality. (XLSX 14300 kb)
Genes (313): SH2D3A, SIPA1, PALM3, LARGE1, MET, MYBBP1A, CD24, PRDM16, GPC1, CYP3A5, MTR, GPRIN2, PPM1J, GPR160, RASGRP3, KLF6, TSKU, STK17A, RRAD, PAQR7, SLC25A37, NOSTRIN, TMC7, LGR4, FGFRL1, EIF4G1, SMAGP, RELB, YAP1, UBE2U, PBLD, SPRY1, KANK2, FBP1, TANC1, MACC1, TPD52L1, TMEM102, PIP5K1B, PHYHD1, SMAD6, F2RL1, RPS6KB2, SMPDL3B, TRAF4, NOL6, RBM38, PDP1, SKA3, CFI, MARVELD3, ZNF704, CRY2, HPD, FRMD8, CHMP4C, TK1, NFATC1, LSR, LRG1, SP110, MGAT5, IL1R2, TCIRG1, NHSL3, MMP14, EPHA1, ZNF710, WWC1, PRR15, TRIM31, EIF2AK3, NME2, NFE2L3, NR5A2, FOXC1, FA2H, SGSH, LTF, MICB, CTDSP1, EXOSC5, TJP1, HCFC1, IDE, SLC9A1, NRG4, C4BPB, HOMER3, RNASE1, RAB11FIP4, SEMA4G, PRKCSH, TPBG, TRPM4, DIAPH1, KCNQ1, POLE4, MUC1, E2F1, IRF5, EPHB4, PIEZO1, CES3, ZFP36L1, LMO4, C3, IGSF9, TRABD, ATP8B1, CEBPA, GATC, MICALL1, CC2D1A, SLC25A15, LAMP3, ENTPD8, GALNT7, SLC16A7, CDC42EP5, CCN1, EPN3, POLR2H, TP53I3, RHOU, PLBD1, ONECUT1, EDN1, PLA2G1B, JUN, TRAF7, TLR3, SMARCD2, E2F3, YDJC, SLC19A1, EHD4, POLD1, CBLC, CPM, LRRN1, GYS1, DAZAP1, DLG3, ZYX, NET1, PSTPIP2, SMARCD1, PYGL, SPATA13, IL32, NINJ1, ENC1, MAPK6, TNFRSF10A, KIF1C, PTPN14, SERPINA4, SERPINA3, CTSE, PSMB10, RBPMS2, GSTA1, SEL1L3, SULT1A2, WDR77, PHETA1, HAMP, TST, CCNE1, RIMS3, LGALS2, TC2N, CDH1, GPT, OVOL1, REEP6, TM4SF1, MGLL, CEBPD, ZFHX3, MYO1C, MICA, ITPRID2, FZD5, SERPINB1, FMO5, NEDD4L, ZBTB16, FBXO25, VWA2, DECR2, LRRK1, RGL4, PRSS16, POU2AF1, CHRNA7, C9orf152, TBC1D16, IL15RA, KLF4, RBPJ, OTC, TP53I11, TCIM, OCLN, PROX1, GULP1, OSMR, TNNI2, FOSL2, RNF144B, DOK7, TARBP2, SLC26A9, ZNF598, DNASE1, NFKB2, FDXR, SGK1, SLC41A1, GNG2, PLA2G10, PPARD, CAMKK2, SMO, HMGA1, CXCL2, EZH2, NEDD4, DUSP22, MLEC, TRIM45, OTUD7B, POLD4, IL27RA, NGEF, MERTK, CYBA, UBD, CFB, MPST, DUSP16, GJB1, HTR3A, RAB27B, CDC6, RAF1, PPRC1, C3orf52, RHOD, GSTA2, KCNK15, HES6, SPTBN5, TET3, TMEM97, DAG1, USP54, SECTM1, SAV1, HHLA2, ITGB6, IQGAP2, NPAS2, H6PD, SHANK2, TTC7A, OGFRL1, ERBB3, TPST2, VTN, RETSAT, OTX1, GALNT6, BAP1, CAMK1D, GFUS, LNX2, RIPK3, TCEA3, TNFRSF10B, ITPKA, BBC3, TMPRSS2, DOCK5, CBX4, UBA7, RTN4R, TCF3, RASEF, SMAD1, LYN, EGFR, TRIM5, SP100, ZMIZ2, ZNF215, SLC22A23, H1-0, SNX33, GDF15, PMEL, CILK1, GPRC5C, CLCF1, TGIF2, SRPK1, OASL, DNMBP, CDK9, ITGA6, SAMHD1

Column: 13059_2019_1713_MOESM2_ESM.xlsx-Eig_DN-Unnamed_20
Caption: regulatory changes that are invisible to current analytical approaches. Thus, we generated healthy and T**2**  MSigDB enrichments for gene sets with altered centrality. (XLSX 14300 kb)
Genes (299): EPHB4, CDK9, RAF1, SPATA13, FGFRL1, IRF5, CEBPA, RPS6KB2, PLEK2, CTNND1, ORAI1, RBPMS2, PBLD, KCNQ1, TCF3, TJP1, TPBG, ENC1, GPR160, OCLN, UBA7, IDE, RBPJ, CRY2, ZNF704, C4A, GDF15, SLC25A37, LRRK1, MACC1, SPTBN5, TPD52L1, CHAF1A, EIF2AK3, SPRY1, USP54, FMO5, PLBD1, SLC26A9, SP110, HTR3A, NPAS2, POLD1, TCIM, TLR3, SERPINB1, MET, PPM1J, IQGAP2, LRRN1, FOXC1, TNFRSF10B, SMAD6, CILK1, TM4SF1, CREB3L1, SP100, ZNF311, CXCL2, PPRC1, MLEC, RBM38, PIEZO1, GPRC5A, TARBP2, RRAD, PSMB10, NR5A2, TK1, FRMD8, SLC19A1, ZNF215, NGEF, ZYX, GALNT6, PACS1, SLC25A15, POLR2H, CFI, KIF1C, MARVELD3, SLC9A1, PRR15, SECTM1, REEP6, RASGRP3, OTX1, GFUS, KANK2, LSR, SGK1, LAMP3, LTF, HAMP, MPST, ZFHX3, PLA2G1B, NOSTRIN, ZBTB16, MMP14, LMO4, DAG1, FDXR, TP53I3, GYS1, EIF4G1, RIMS3, CTDSP1, PAQR7, ZMIZ2, DLG3, CYP3A5, RAB11FIP4, SRPK1, MICA, TRIM31, SERPINA4, NFATC1, TMEM102, NHSL3, MERTK, DNASE1, TGIF2, ITPRID2, RNASE1, HES6, GSTA1, TSKU, MUC1, SMO, SLC35E1, NFKB2, KLF6, HOMER3, RHOU, SH2D3A, TET3, ODAM, OSMR, GJB1, IL27RA, KCNK15, TC2N, ERBB3, TMPRSS2, FZD5, TRPM4, OGFRL1, RETSAT, GALNT7, OTUD7B, CLCF1, DDX11, ESRP2, SAMHD1, SLC16A7, EZH2, SKA3, IL32, PLA2G10, CADPS2, VTN, WDR77, BDH2, JUN, SH2D4A, TANC1, SNX33, PRKCSH, CPM, HHLA2, ZBTB7B, PSTPIP2, TMC7, GPC1, YAP1, SMPDL3B, CES2, EDN1, OVOL1, PDP1, DECR2, TRIM5, RHOD, LGR4, DNMBP, CHRNA7, CHMP4C, OSBPL3, TRIM45, CFB, E2F3, TBC1D16, NRG4, POLE4, PIP5K1B, ITPKA, FA2H, HCFC1, PIWIL4, EPN3, TNFRSF10A, DOK7, CTSE, MYBBP1A, UBD, ITGB6, PROX1, GPRC5C, PYGL, HDAC11, SAV1, H1-0, TRABD, TCEA3, ITGA6, MAPK6, VWA2, PTPRH, CYBA, HPD, LYN, KLF4, DOCK5, LRG1, OTC, H6PD, SMAD1, LGALS2, GPT, TMEM97, SEMA4G, MGLL, TPST2, RASEF, NEDD4, ENTPD8, SEL1L3, NOL6, TST, RELB, DIAPH1, DUSP4, RNF144B, MSRA, PMEL, SMARCD1, PPARD, PRSS16, GNG2, PHETA1, EGFR, ZFP36L1, EPHA1, STK17A, ONECUT1, MYO1C, DUSP16, HUNK, LARGE1, E2F1, SLC22A9, CCN1, RIPK3, MGAT5, SULT1A2, GSTA3, TRAF4, FBP1, TNNI2, NEDD4L, NET1, MCCC1, PHYHD1, SHANK2, MICALL1, POU2AF1, TCIRG1, BCL2L12, ZNF710, TMCO4, DUSP22, SLC41A1, SIPA1, MICB, SMARCD2, HMGA1, F2RL1, SMAGP, LNX2, NFE2L3, WWC1, OASL, RTN4R, YDJC, GULP1, CD24, CDC6, FOSL2

Column: 13059_2019_1713_MOESM2_ESM.xlsx-Eig_DN-Unnamed_21
Caption: regulatory changes that are invisible to current analytical approaches. Thus, we generated healthy and T**2**  MSigDB enrichments for gene sets with altered centrality. (XLSX 14300 kb)
Genes (288): TANC1, POLR2H, PBLD, MOCOS, TGIF2, PPARD, DOK7, TNFRSF10A, GSTA2, PIP5K1B, MKNK1, TNFRSF10B, KIF1C, PLA2G1B, MPV17L, NR5A2, CXCL2, PLEK2, NINJ1, EPHA1, TSKU, RIMS3, CEBPD, TTC7A, GULP1, ZFHX3, IL15RA, CHRNA7, EIF2AK3, IL32, GJB1, DNASE1, KLF4, FOSL2, SPRY1, NFE2L3, SERPINB1, FZD5, TM4SF1, SGK1, CNN2, SLC19A1, KLF6, PMEL, CDC42EP5, MUC1, LARGE1, DUSP22, UBE2U, TPD52L1, CREB3L1, WWC1, DUSP16, CES3, TARBP2, ONECUT1, REEP6, RPS6KB2, LAMP3, TRABD, GPC1, TK1, SULT1A2, TCEA3, RNASE1, MGLL, TLR3, LMO4, POLD1, PIEZO1, TP53I11, SMO, NOL6, ENC1, E2F1, LYN, PTPRH, H1-0, NFKB2, KLRF1, SH2D4A, MYO1C, TST, SPATA13, DNMBP, SGSH, DLG3, MICALL1, MGAT5, OGFRL1, UBD, RBM38, RIPK3, GFUS, SECTM1, YAP1, ZNF710, IRF5, HTR3A, MICA, PACS1, FOXC1, EIF4G1, CAMK1D, SERPINA3, RAB11FIP4, EDN1, JUN, TNNI2, RBPJ, TC2N, PTPN14, F2RL1, METRNL, PSMB10, IGSF9, CTNND1, FDXR, OASL, TPST2, TET3, NFATC1, LGR4, DDX11, STK17A, IL1R2, SLC35E1, H6PD, DIAPH1, DUSP4, KCNQ1, SH2D3A, PSTPIP2, HCFC1, EPN3, SP100, TMEM97, RRAD, PRDM16, TMPRSS2, ORAI1, POLE4, RAB27B, MYBBP1A, UGT1A6, POLD4, C3, OSBPL3, SEL1L3, CCN1, CFI, ITGB6, ITGA6, TCF3, CYBA, FGFRL1, SLC16A7, LSR, FBP1, GPRC5C, GPRC5A, IL27RA, SMAD1, PPRC1, EHD4, DAG1, MLEC, NPAS2, TRIM45, TBC1D16, RASEF, SEMA4G, RASGRP3, RTN4R, OTX1, LGALS2, PRSS16, ZMIZ2, TRPM4, SHANK2, HLA-DMA, VWA2, VTN, TMEM102, EGFR, TPBG, CILK1, NET1, GPT, SIPA1, SLC22A23, CEBPA, GPR160, ZYX, IQGAP2, EPHB4, HAMP, PLBD1, MMP14, MCCC1, NGEF, SNX33, CBLC, MTR, GNG2, SERPINA4, TJP1, UBA7, PHETA1, RAF1, OTC, SMAD6, LRG1, PAQR7, HDAC11, RETSAT, TP53I3, CYP3A5, TCIRG1, TRIM5, HOMER3, SMARCD1, SMARCD2, RHOD, SLC9A1, ERBB3, CLCF1, MET, MAPK6, PROX1, RELB, SPTBN5, MICB, GARIN4, EZH2, HMGA1, CA12, PLA2G10, SAV1, MACC1, NEDD4, FAM107B, CDK9, OVOL1, MERTK, ESRP2, RHOU, ZBTB16, KANK2, SKA3, USP54, TMCO4, CFB, GYS1, PYGL, SLC25A15, NEDD4L, GALNT7, OCLN, OTUD7B, OSMR, SP110, ZBTB7B, RNF144B, SRPK1, GDF15, SMAGP, LTF, TRAF4, ITPRID2, SLC25A37, CTDSP1, SMPDL3B, FA2H, WDR77, LRRN1, SLC26A9, SAMHD1, PRKCSH, BCL3, TRAF7, TRIM31, POU2AF1, ZFP36L1, YDJC, DECR2, IDE, FMO5
